Paper: PMC6146123
Source: Rummagene, which extracts columns of genes from supplementary tables. Genes are given as human symbols even where the study used another organism, and not in the table's order.

Column: bay080.nxml--Gene
Caption: RP out of which a total of 27 variants mapped to the SAGE compendium. **Table 2**  Description of variants prevalent in South Asia. AD, autosomal dominant; AR, autosomal recessive; condition refers to the type of RPTULP1RPE65CNGA1SLC7A14IMPDH1PDE6APROM1RHOZNF513CRB1CERKLRP9
Genes (12): CERKL CNGA1 CRB1 IMPDH1 PDE6A PROM1 RHO RP9 RPE65 SLC7A14 TULP1 ZNF513
